Paper: PMC10812718
Gene lists read by software from the paper's tables and supplementary files (Rummagene). Names were converted to human gene symbols, whatever the organism studied; row order is not kept.

Column: animals-14-00346.nxml-Table_1-Gene
Genes (5): GAPDH, IL10, IL2, IL4, IL6
